Paper: PMC7131892 (part 178 of 222)
Gene lists read by software from the paper's tables and supplementary files (Rummagene). Names were converted to human gene symbols, whatever the organism studied; row order is not kept.

Column: NIHMS1554664-supplement-Sup_DataSet_6.xlsx-GO_Neuron_ADHD-Unnamed_346
Genes (11): ADA, CHD7, CNIH2, F2, JSRP1, KBTBD2, KIF24, NOTCH1, OSR2, RILP, S100A10

Column: NIHMS1554664-supplement-Sup_DataSet_6.xlsx-GO_Neuron_ADHD-Unnamed_347
Genes (11): ADM, CACNB3, FREM1, KCND3, MAPT, NTRK1, PAK2, RAB1B, RNF139, SLC39A10, TEKT1

Column: NIHMS1554664-supplement-Sup_DataSet_6.xlsx-GO_Neuron_ADHD-Unnamed_348
Genes (11): ARHGAP11A, DCTN2, FGG, FTH1, INPPL1, MUC16, SHTN1, SPSB1, SRC, TENM4, TTC21A

Column: NIHMS1554664-supplement-Sup_DataSet_6.xlsx-GO_Neuron_ADHD-Unnamed_349
Genes (11): ARHGEF15, C1S, DYNC2H1, FBXL14, FGA, KIF5C, NPPA, PELI1, SCARA5, ST14, ZNF219

Column: NIHMS1554664-supplement-Sup_DataSet_6.xlsx-GO_Neuron_ADHD-Unnamed_350
Genes (11): BDKRB2, C5AR1, DNAH17, FBN1, FBXW10, FGB, NPLOC4, RAB6A, RUNDC1, SEPTIN2, TBX6

Column: NIHMS1554664-supplement-Sup_DataSet_6.xlsx-GO_Neuron_ADHD-Unnamed_351
Genes (11): C3AR1, CHML, CHMP6, DYNLRB2, HJV, HMGA2, LCK, MALT1, MYO1C, SGPL1, TUBB4B

Column: NIHMS1554664-supplement-Sup_DataSet_6.xlsx-GO_Neuron_ADHD-Unnamed_352
Genes (11): ADRA1D, DCHS1, INPP5B, ITGB1, KIF19, LETM1, PLCG2, RIMS2, TBK1, TCTN2, ZNF738

Column: NIHMS1554664-supplement-Sup_DataSet_6.xlsx-GO_Neuron_ADHD-Unnamed_353
Genes (11): ACTG1, AGAP6, CARD11, DYNC1H1, GRM5, ODAD2, PCDH15, PDE3A, PPIB, SEC24C, SH3RF3

Column: NIHMS1554664-supplement-Sup_DataSet_6.xlsx-GO_Neuron_ADHD-Unnamed_354
Genes (11): AP3S1, CALM1, COLEC10, HECTD4, IL13, LATS2, LVRN, NAB2, RACK1, SVIL, UMOD

Column: NIHMS1554664-supplement-Sup_DataSet_6.xlsx-GO_Neuron_ADHD-Unnamed_355
Genes (11): ARL13B, CXCL10, GPATCH3, GREM1, GRK2, MYO5A, PLA2G6, RNF26, STX19, TBC1D8, VEGFC

Column: NIHMS1554664-supplement-Sup_DataSet_6.xlsx-GO_Neuron_ADHD-Unnamed_356
Genes (11): CD247, CXCL11, DNAH10, DRD5, FREM2, OLR1, PROS1, RGL3, RNF213, RRS1, SMAD3

Column: NIHMS1554664-supplement-Sup_DataSet_6.xlsx-GO_Neuron_ADHD-Unnamed_357
Genes (11): CACNA1C, CD3E, CD52, DENND1B, GATA2, IGF2, MAP1LC3C, PELI3, PTPRM, STING1, TACR3

Column: NIHMS1554664-supplement-Sup_DataSet_6.xlsx-GO_Neuron_ADHD-Unnamed_358
Genes (11): ARHGAP19, DRD5, EXT2, FAM161A, HSPB7, KIF13B, MSL2, PDE4B, PJA2, SEPTIN1, VKORC1

Column: NIHMS1554664-supplement-Sup_DataSet_6.xlsx-GO_Neuron_ADHD-Unnamed_359
Genes (11): ANKRD11, CNGB3, CR1, DNM3, HEG1, KCTD13, MEIOC, MSGN1, MUC6, P2RY1, SIPA1

Column: NIHMS1554664-supplement-Sup_DataSet_6.xlsx-GO_Neuron_ADHD-Unnamed_360
Genes (11): ADRA1B, CTNNB1, FBXW8, FCGR3A, JUP, MBNL1, MCFD2, SFTPA2, TAX1BP3, TTLL6, TUBA3C

Column: NIHMS1554664-supplement-Sup_DataSet_6.xlsx-GO_Neuron_ADHD-Unnamed_361
Genes (10): BMP1, GJA1, KCNH6, MUC1, PKHD1, PLPP4, SCRIB, SLC30A1, TBC1D26, UBE2C

Column: NIHMS1554664-supplement-Sup_DataSet_6.xlsx-GO_Neuron_ADHD-Unnamed_362
Genes (11): ARHGEF38, CALM1, COL3A1, HHEX, HOXB2, IRF7, KISS1, LIME1, PGK2, RAG2, TRAPPC5

Column: NIHMS1554664-supplement-Sup_DataSet_6.xlsx-GO_Neuron_ADHD-Unnamed_363
Genes (11): ARHGAP8, AXIN2, CD300LF, LGR4, MAPK15, MROH2B, PLA2G1B, TCAP, TOGARAM1, TRAF6, ZIC1

Column: NIHMS1554664-supplement-Sup_DataSet_6.xlsx-GO_Neuron_ADHD-Unnamed_364
Genes (11): ARHGDIG, BCL2L11, CD34, COPG1, DNAI2, LRRC70, MUC12, PKHD1, PRC1, SHOX2, UBE2O

Column: NIHMS1554664-supplement-Sup_DataSet_6.xlsx-GO_Neuron_ADHD-Unnamed_365
Genes (11): ADCY6, ARFGAP3, CFAP46, CLEC6A, DCTN1, DNAAF1, KLHL38, LILRB4, ROR2, S1PR1, TRAPPC6B

Column: NIHMS1554664-supplement-Sup_DataSet_6.xlsx-GO_Neuron_ADHD-Unnamed_366
Genes (11): ANAPC2, ATP2A2, CHUK, DRC3, FES, FPR2, HEXIM1, MAP10, PGAM5, THBS3, WNT3A

Column: NIHMS1554664-supplement-Sup_DataSet_6.xlsx-GO_Neuron_ADHD-Unnamed_367
Genes (11): FPR1, FPR3, GRK2, KBTBD11, LEP, PVRIG, RGS21, TAPT1, TRAK1, TTLL13, WNT7A

Column: NIHMS1554664-supplement-Sup_DataSet_6.xlsx-GO_Neuron_ADHD-Unnamed_368
Genes (10): CARD9, EVC2, FGFBP3, FZD7, LAT, MRGPRX2, PRKCE, RNF152, TTLL3, WNT10B

Column: NIHMS1554664-supplement-Sup_DataSet_6.xlsx-GO_Neuron_ADHD-Unnamed_369
Genes (10): CCDC63, DES, DMBT1, GNAQ, HAUS3, HOXD12, KCNK3, NCKIPSD, SEPTIN5, TRIM72

Column: NIHMS1554664-supplement-Sup_DataSet_6.xlsx-GO_Neuron_ADHD-Unnamed_370
Genes (10): ADCY5, CHD7, EML6, MMP16, MUC5AC, NPPA, SIX2, TMED9, TREML4, UBE2U

Column: NIHMS1554664-supplement-Sup_DataSet_6.xlsx-GO_Neuron_ADHD-Unnamed_371
Genes (10): ALX3, AP3M1, ARIH2, HOXB9, IQCB1, KCNE3, KIF4B, LPAR3, PLSCR1, PPP3R1

Column: NIHMS1554664-supplement-Sup_DataSet_6.xlsx-GO_Neuron_ADHD-Unnamed_372
Genes (10): AKAP13, CEP83, HAUS5, NODAL, P2RY2, P2RY6, RAB11B, S100A14, UBA52, UBE2N

Column: NIHMS1554664-supplement-Sup_DataSet_6.xlsx-GO_Neuron_ADHD-Unnamed_373
Genes (10): BCL2, CIMAP3, CYP2A6, CYTL1, HMGB1, MMP14, NFAM1, PRKN, RNF212, YES1

Column: NIHMS1554664-supplement-Sup_DataSet_6.xlsx-GO_Neuron_ADHD-Unnamed_374
Genes (9): C3AR1, CEP19, FZD1, HAS2, IRGM, LAMP1, PAX5, RNF186, TAC4

Column: NIHMS1554664-supplement-Sup_DataSet_6.xlsx-GO_Neuron_ADHD-Unnamed_375
Genes (10): BBS1, BICD2, CD55, CHST11, ETS2, HSD11B2, KLHDC7A, PRND, TLR9, TUBB3

Column: NIHMS1554664-supplement-Sup_DataSet_6.xlsx-GO_Neuron_ADHD-Unnamed_376
Genes (10): CATSPERD, CHD7, DYNLL2, KLHL28, LILRA4, PIP5K1C, PRNP, RNPEP, WDR19, XRCC6

Column: NIHMS1554664-supplement-Sup_DataSet_6.xlsx-GO_Neuron_ADHD-Unnamed_377
Genes (10): ADRA1D, ASXL1, CATSPER1, CFAP206, FOXC2, LILRA2, PIK3R4, SAPCD2, SHARPIN, SKI

Column: NIHMS1554664-supplement-Sup_DataSet_6.xlsx-GO_Neuron_ADHD-Unnamed_378
Genes (9): ADA, ARPC4, BLOC1S4, CALB2, CLTB, DUSP2, IRX5, PTGER4, ZNRF2

Column: NIHMS1554664-supplement-Sup_DataSet_6.xlsx-GO_Neuron_ADHD-Unnamed_379
Genes (9): ARPC1A, CCL11, GRHL3, MTHFR, PCLO, RAB33B, RNF182, SLC39A10, TTLL11

Column: NIHMS1554664-supplement-Sup_DataSet_6.xlsx-GO_Neuron_ADHD-Unnamed_380
Genes (9): CCL19, HOXC5, MAPT, RNF135, RNF207, SCN4B, SRC, TICAM2, TSPEAR

Column: NIHMS1554664-supplement-Sup_DataSet_6.xlsx-GO_Neuron_ADHD-Unnamed_381
Genes (9): ADCY5, AGTRAP, PELI1, RPL38, SIAH2, SLIT1, SSNA1, UBE2V1, WNT9B

Column: NIHMS1554664-supplement-Sup_DataSet_6.xlsx-GO_Neuron_ADHD-Unnamed_382
Genes (9): ABR, BLOC1S5, C5AR1, KCNG2, LYN, RARG, RNF41, SAA1, TMEM80

Column: NIHMS1554664-supplement-Sup_DataSet_6.xlsx-GO_Neuron_ADHD-Unnamed_383
Genes (9): ARHGAP35, ASB18, BRK1, CETN1, CLN3, CR1L, HTR1A, SP3, XCR1

Column: NIHMS1554664-supplement-Sup_DataSet_6.xlsx-GO_Neuron_ADHD-Unnamed_384
Genes (9): CCR9, CIMAP1A, CLEC12B, CTNNBIP1, ITGB2, MYO1C, RELA, TMEM201, UBA7

Column: NIHMS1554664-supplement-Sup_DataSet_6.xlsx-GO_Neuron_ADHD-Unnamed_385
Genes (9): CEP295NL, CYP11B2, ESRRA, FOXH1, HAP1, LRRK2, LSM14A, PLCG2, UBE2E2

Column: NIHMS1554664-supplement-Sup_DataSet_6.xlsx-GO_Neuron_ADHD-Unnamed_386
Genes (8): BLOC1S3, C1QTNF1, CARD11, DMRT2, DVL3, FBXL6, HTR1D, TMEM107

Column: NIHMS1554664-supplement-Sup_DataSet_6.xlsx-GO_Neuron_ADHD-Unnamed_387
Genes (8): CHRNA9, GPATCH3, ITGA5, KBTBD3, KCNE1, PCARE, S100A13, WFIKKN2

Column: NIHMS1554664-supplement-Sup_DataSet_6.xlsx-GO_Neuron_ADHD-Unnamed_388
Genes (8): ATP2A2, BLOC1S2, CATSPERE, CD247, CXCR2, LRP5, PHOSPHO1, TTC3

Column: NIHMS1554664-supplement-Sup_DataSet_6.xlsx-GO_Neuron_ADHD-Unnamed_389
Genes (8): CD3E, DDIT3, DNHD1, HOXB2, OXTR, TAL1, TRAPPC4, ZNRF3

Column: NIHMS1554664-supplement-Sup_DataSet_6.xlsx-GO_Neuron_ADHD-Unnamed_390
Genes (8): BBS10, CALCB, CHRM2, CMKLR1, DYNC1H1, FBXL7, PJA2, WNT4

Column: NIHMS1554664-supplement-Sup_DataSet_6.xlsx-GO_Neuron_ADHD-Unnamed_391
Genes (8): ADIPOQ, BNIP3, CR1, LEP, RRH, SERPINA1, TRAIP, ZNF281

Column: NIHMS1554664-supplement-Sup_DataSet_6.xlsx-GO_Neuron_ADHD-Unnamed_392
Genes (8): CCDC66, F2R, FCGR3A, HTT, SH3PXD2B, SLC35G1, UBE2F, VANGL2

Column: NIHMS1554664-supplement-Sup_DataSet_6.xlsx-GO_Neuron_ADHD-Unnamed_393
Genes (8): FLVCR1, GPR157, MYO5A, PLPP4, SMAD2, TAC4, UBE2G2, UTS2R

Column: NIHMS1554664-supplement-Sup_DataSet_6.xlsx-GO_Neuron_ADHD-Unnamed_394
Genes (8): BOK, CAV3, HOXD8, LIME1, MAPK15, MYO1C, NEUROD1, UBOX5

Column: NIHMS1554664-supplement-Sup_DataSet_6.xlsx-GO_Neuron_ADHD-Unnamed_395
Genes (8): CFAP65, DNM3, FRZB, GJC1, GRIN1, KLHL33, LGR4, MEX3C

Column: NIHMS1554664-supplement-Sup_DataSet_6.xlsx-GO_Neuron_ADHD-Unnamed_396
Genes (8): CD19, EN1, FOXC2, MACIR, MUC12, PRKN, SDAD1, SLC8A1

Column: NIHMS1554664-supplement-Sup_DataSet_6.xlsx-GO_Neuron_ADHD-Unnamed_397
Genes (8): ABAT, BBS5, CALM1, CFI, GPR4, IRX5, PTCHD3, UBE2L3

Column: NIHMS1554664-supplement-Sup_DataSet_6.xlsx-GO_Neuron_ADHD-Unnamed_398
Genes (8): ATOX1, CCDC172, CLEC6A, MSX1, NKX2-5, SOX11, TRIM69, UNC13B

Column: NIHMS1554664-supplement-Sup_DataSet_6.xlsx-GO_Neuron_ADHD-Unnamed_399
Genes (8): CHUK, F5, FZD5, GAS6, GPR35, KLHDC8B, TYMS, WBP2NL

Column: NIHMS1554664-supplement-Sup_DataSet_6.xlsx-GO_Neuron_ADHD-Unnamed_400
Genes (8): CABCOCO1, CCIN, CHAMP1, CTNNA3, DEAF1, GRINA, HIPK1, PVRIG

Column: NIHMS1554664-supplement-Sup_DataSet_6.xlsx-GO_Neuron_ADHD-Unnamed_401
Genes (8): DSCAML1, ERFE, LAT, OPA1, POGLUT1, RP1L1, SCN5A, ZNRF1

Column: NIHMS1554664-supplement-Sup_DataSet_6.xlsx-GO_Neuron_ADHD-Unnamed_402
Genes (8): ANO6, CALR, CFAP91, IHH, KLHL32, NCKIPSD, SMTN, SYT15

Column: NIHMS1554664-supplement-Sup_DataSet_6.xlsx-GO_Neuron_ADHD-Unnamed_403
Genes (8): ADRA2C, DCTN1, DNAH2, EOMES, FAM20C, GATA2, MUC5AC, UBE2H

Column: NIHMS1554664-supplement-Sup_DataSet_6.xlsx-GO_Neuron_ADHD-Unnamed_404
Genes (8): CCR8, HMSD, KCNJ12, MAF, SEPTIN9, SPIRE2, TGFBR2, ZFP91

Column: NIHMS1554664-supplement-Sup_DataSet_6.xlsx-GO_Neuron_ADHD-Unnamed_405
Genes (7): ANKRD28, CLASP2, DRD1, F2, PLA2G6, RNF220, UBA52

Column: NIHMS1554664-supplement-Sup_DataSet_6.xlsx-GO_Neuron_ADHD-Unnamed_406
Genes (8): CDK10, CLRN1, CTC1, NFAM1, NHLRC1, PTP4A3, SYT3, TMEM64

Column: NIHMS1554664-supplement-Sup_DataSet_6.xlsx-GO_Neuron_ADHD-Unnamed_407
Genes (8): GPR157, HES7, IFT122, IRGM, KBTBD12, NUP62, PDE4B, PDE6G

Column: NIHMS1554664-supplement-Sup_DataSet_6.xlsx-GO_Neuron_ADHD-Unnamed_408
Genes (8): CPLX3, CXCR2, KLHL17, MOSMO, OTOP1, PTPN11, RBM14, RNLS

Column: NIHMS1554664-supplement-Sup_DataSet_6.xlsx-GO_Neuron_ADHD-Unnamed_409
Genes (8): DNAH14, DRD1, INTU, LAT, OXTR, SUMO2, TLR9, ZFPM1

Column: NIHMS1554664-supplement-Sup_DataSet_6.xlsx-GO_Neuron_ADHD-Unnamed_410
Genes (8): IMMP2L, LILRA4, OR56A1, PITX2, PRKRA, PTCH1, UBXN2B, VHLL

Column: NIHMS1554664-supplement-Sup_DataSet_6.xlsx-GO_Neuron_ADHD-Unnamed_411
Genes (8): ALX1, F2R, GRK1, HAND2, LILRA2, RNF222, SGCZ, VAMP2

Column: NIHMS1554664-supplement-Sup_DataSet_6.xlsx-GO_Neuron_ADHD-Unnamed_412
Genes (8): AGBL4, ARPC4, CCL13, EIF6, HOXC9, ITGA2, SCN10A, WDSUB1

Column: NIHMS1554664-supplement-Sup_DataSet_6.xlsx-GO_Neuron_ADHD-Unnamed_413
Genes (8): ARPC1A, CFAP73, HOXC10, MPHOSPH8, NIPBL, PRKG1, RAD21L1, UTS2R

Column: NIHMS1554664-supplement-Sup_DataSet_6.xlsx-GO_Neuron_ADHD-Unnamed_414
Genes (8): CITED2, HYAL3, NR2F2, OR5T1, PDCD6, SETD2, SIAH1, TICAM2

Column: NIHMS1554664-supplement-Sup_DataSet_6.xlsx-GO_Neuron_ADHD-Unnamed_415
Genes (8): CFHR1, CYP4F2, FTMT, NEUROG1, PDZD7, TBXT, TERB1, TRIM33

Column: NIHMS1554664-supplement-Sup_DataSet_6.xlsx-GO_Neuron_ADHD-Unnamed_416
Genes (8): CAV3, CREB3L2, CYP4F12, LYN, PELI1, TBX20, TMEM17, UBE2V1

Column: NIHMS1554664-supplement-Sup_DataSet_6.xlsx-GO_Neuron_ADHD-Unnamed_417
Genes (8): ACTL7A, EXT1, FBXL22, PINX1, PRKDC, RXFP3, SP8, TRDN

Column: NIHMS1554664-supplement-Sup_DataSet_6.xlsx-GO_Neuron_ADHD-Unnamed_418
Genes (8): CHMP4A, GALR2, KLHL27, LYN, PDE2A, SHH, SNORC, TMEM216

Column: NIHMS1554664-supplement-Sup_DataSet_6.xlsx-GO_Neuron_ADHD-Unnamed_419
Genes (8): ANXA2, BCR, BRK1, CHMP1B, DYNC2H1, LCK, MIB2, SOX17

Column: NIHMS1554664-supplement-Sup_DataSet_6.xlsx-GO_Neuron_ADHD-Unnamed_420
Genes (7): DLC1, HOXB4, LSM14A, PPARA, PRKAR1B, SLC8A1, TOPORS

Column: NIHMS1554664-supplement-Sup_DataSet_6.xlsx-GO_Neuron_ADHD-Unnamed_421
Genes (7): CIBAR1, CYP4A11, KLHL14, MILR1, OSR2, SMDT1, SPNS2

Column: NIHMS1554664-supplement-Sup_DataSet_6.xlsx-GO_Neuron_ADHD-Unnamed_422
Genes (7): BMP8A, DOC2B, DYNLT4, FZD6, MARCHF5, OR56A4, P2RX2

Column: NIHMS1554664-supplement-Sup_DataSet_6.xlsx-GO_Neuron_ADHD-Unnamed_423
Genes (6): CERKL, CTHRC1, GRIN2A, RFLNB, SLC4A5, WWP2

Column: NIHMS1554664-supplement-Sup_DataSet_6.xlsx-GO_Neuron_ADHD-Unnamed_424
Genes (6): CCR3, CFAP77, MDM4, NOG, QRFP, TSHR

Column: NIHMS1554664-supplement-Sup_DataSet_6.xlsx-GO_Neuron_ADHD-Unnamed_425
Genes (6): ADRB3, CCR4, CFAP54, KLHL9, OTX2, TBX1

Column: NIHMS1554664-supplement-Sup_DataSet_6.xlsx-GO_Neuron_ADHD-Unnamed_426
Genes (6): CATSPER4, DACT1, GDF3, PRKD1, SMURF1, UTS2B

Column: NIHMS1554664-supplement-Sup_DataSet_6.xlsx-GO_Neuron_ADHD-Unnamed_427
Genes (6): JAG2, PLA2G6, RYR1, SNTN, TSC1, UBE2J1

Column: NIHMS1554664-supplement-Sup_DataSet_6.xlsx-GO_Neuron_ADHD-Unnamed_428
Genes (6): ATP2A1, CCR10, CFAP126, LTN1, PBX1, STOX1

Column: NIHMS1554664-supplement-Sup_DataSet_6.xlsx-GO_Neuron_ADHD-Unnamed_429
Genes (6): DHRS7C, DZIP3, FSCB, MME, RET, WWOX

Column: NIHMS1554664-supplement-Sup_DataSet_6.xlsx-GO_Neuron_ADHD-Unnamed_430
Genes (6): CACNA1H, DRD1, INSIG1, KIF19, PJA2, SPINT1

Column: NIHMS1554664-supplement-Sup_DataSet_6.xlsx-GO_Neuron_ADHD-Unnamed_431
Genes (6): FBN1, HRH1, HYAL3, SLC24A3, WDR5, ZYG11A

Column: NIHMS1554664-supplement-Sup_DataSet_6.xlsx-GO_Neuron_ADHD-Unnamed_432
Genes (6): ADA, ATP6V0A2, FRS2, IFT140, PIK3R4, TRIM13

Column: NIHMS1554664-supplement-Sup_DataSet_6.xlsx-GO_Neuron_ADHD-Unnamed_433
Genes (6): HAPLN4, IFT70B, LEO1, RASA3, SRC, TRIM71

Column: NIHMS1554664-supplement-Sup_DataSet_6.xlsx-GO_Neuron_ADHD-Unnamed_434
Genes (6): KCNMB2, MAPK7, RNF208, SEMA4D, TRDN, WDR5B

Column: NIHMS1554664-supplement-Sup_DataSet_6.xlsx-GO_Neuron_ADHD-Unnamed_435
Genes (5): ADH5, MESP1, MYO5A, TPCN1, WNT7B

Column: NIHMS1554664-supplement-Sup_DataSet_6.xlsx-GO_Neuron_ADHD-Unnamed_436
Genes (6): ATG7, KEL, OR13F1, PRELP, RBPMS2, TRIM59

Column: NIHMS1554664-supplement-Sup_DataSet_6.xlsx-GO_Neuron_ADHD-Unnamed_437
Genes (6): AVPR1B, GREM1, IFT70A, PAX5, TMPRSS6, UBE2QL1

Column: NIHMS1554664-supplement-Sup_DataSet_6.xlsx-GO_Neuron_ADHD-Unnamed_438
Genes (6): FAT4, MT1X, MYL4, RNF212B, SMAD3, TOPORS

Column: NIHMS1554664-supplement-Sup_DataSet_6.xlsx-GO_Neuron_ADHD-Unnamed_439
Genes (6): ASPH, BTBD18, CPLANE1, DNAAF19, NPSR1, RYR1

Column: NIHMS1554664-supplement-Sup_DataSet_6.xlsx-GO_Neuron_ADHD-Unnamed_440
Genes (6): DNAH10, FPR3, IGF2, KBTBD13, PLN, WDR5

Column: NIHMS1554664-supplement-Sup_DataSet_6.xlsx-GO_Neuron_ADHD-Unnamed_441
Genes (6): ATP13A5, CFAP43, RNF103, RYR2, SPINT2, SULF2

Column: NIHMS1554664-supplement-Sup_DataSet_6.xlsx-GO_Neuron_ADHD-Unnamed_442
Genes (6): ASB14, C2CD3, COL27A1, ODAD3, P2RX2, STK39

Column: NIHMS1554664-supplement-Sup_DataSet_6.xlsx-GO_Neuron_ADHD-Unnamed_443
Genes (6): CALM1, CLN3, CTNNB1, HYLS1, KLHL41, SIGLEC15

Column: NIHMS1554664-supplement-Sup_DataSet_6.xlsx-GO_Neuron_ADHD-Unnamed_444
Genes (6): CNGA1, FOXI1, FZD9, LPA, PEDS1, SRC

Column: NIHMS1554664-supplement-Sup_DataSet_6.xlsx-GO_Neuron_ADHD-Unnamed_445
Genes (6): ABCA4, CATSPER4, COL13A1, DLL1, GBX2, UBE2V1

Column: NIHMS1554664-supplement-Sup_DataSet_6.xlsx-GO_Neuron_ADHD-Unnamed_446
Genes (6): F5, GDNF, HMGB1, HOXC6, NAIP, OXCT2

Column: NIHMS1554664-supplement-Sup_DataSet_6.xlsx-GO_Neuron_ADHD-Unnamed_447
Genes (6): DRC8, MAGEL2, MTOR, RYR1, SEMA4C, TEAD4

Column: NIHMS1554664-supplement-Sup_DataSet_6.xlsx-GO_Neuron_ADHD-Unnamed_448
Genes (5): ATP2A1, EFCAB7, HES5, SHOX2, SUCNR1

Column: NIHMS1554664-supplement-Sup_DataSet_6.xlsx-GO_Neuron_ADHD-Unnamed_449
Genes (5): ATOH8, CD55, HOXC4, IFT54, RYR3

Column: NIHMS1554664-supplement-Sup_DataSet_6.xlsx-GO_Neuron_ADHD-Unnamed_450
Genes (6): GAN, NOS1AP, PAPSS2, ROR2, SLC30A10, TXNDC8

Column: NIHMS1554664-supplement-Sup_DataSet_6.xlsx-GO_Neuron_ADHD-Unnamed_451
Genes (6): BMPR2, DCTN1, EFNA1, FBXO17, RIPPLY2, TRPV1

Column: NIHMS1554664-supplement-Sup_DataSet_6.xlsx-GO_Neuron_ADHD-Unnamed_452
Genes (5): ARL13B, BMPR2, SLC39A10, TBC1D8, TCTN1

Column: NIHMS1554664-supplement-Sup_DataSet_6.xlsx-GO_Neuron_ADHD-Unnamed_453
Genes (5): ANXA6, COL5A2, E2F4, PKHD1L1, ZEB2

Column: NIHMS1554664-supplement-Sup_DataSet_6.xlsx-GO_Neuron_ADHD-Unnamed_454
Genes (5): GSTM2, HTT, LUZP1, SP5, TMEM231

Column: NIHMS1554664-supplement-Sup_DataSet_6.xlsx-GO_Neuron_ADHD-Unnamed_455
Genes (5): BGLAP, C5AR1, CYS1, EMP2, HOXD12

Column: NIHMS1554664-supplement-Sup_DataSet_6.xlsx-GO_Neuron_ADHD-Unnamed_457
Genes (5): CFAP45, ERO1A, FMN1, IRX2, SMTNL1

Column: NIHMS1554664-supplement-Sup_DataSet_6.xlsx-GO_Neuron_ADHD-Unnamed_458
Genes (5): DCANP1, DYNLT2B, GCGR, PLCG2, SIX2

Column: NIHMS1554664-supplement-Sup_DataSet_6.xlsx-GO_Neuron_ADHD-Unnamed_459
Genes (5): GPX1, HOXA10, KEL, SOX7, TRIM59

Column: NIHMS1554664-supplement-Sup_DataSet_6.xlsx-GO_Neuron_ADHD-Unnamed_460
Genes (5): AVPR1B, CHST11, HBB, TIFAB, TTLL3

Column: NIHMS1554664-supplement-Sup_DataSet_6.xlsx-GO_Neuron_ADHD-Unnamed_461
Genes (5): BBIP1, CHD7, GH1, INS, LPAR1

Column: NIHMS1554664-supplement-Sup_DataSet_6.xlsx-GO_Neuron_ADHD-Unnamed_462
Genes (5): FPGT-TNNI3K, GNAT3, HOXB7, PLN, RPS7

Column: NIHMS1554664-supplement-Sup_DataSet_6.xlsx-GO_Neuron_ADHD-Unnamed_463
Genes (5): ATOH1, FXYD1, MUSTN1, RYR2, STARD10

Column: NIHMS1554664-supplement-Sup_DataSet_6.xlsx-GO_Neuron_ASD-intersection
Genes (148): ABCC8, ACVR1, ADIPOR2, AGK, AHSA1, ALS2, ANAPC5, ANGEL1, ANK1, AP2B1, ARF5, ATP1A2, ATP2B4, ATP9A, AXIN1, B4GALT7, BAD, BAIAP3, BAZ1B, BMPR1A, CAPG, CASP8, CBFA2T2, CD4, CDC27, CDON, CFTR, CHRNA3, CREBBP, CST4, CTDP1, CTTN, CUL3, CX3CL1, CYP26B1, CYP51A1, CYTH3, DLX5, DNM2, DPF1, DRD4, EHD2, ELAC2, ENPP4, EPM2A, ERCC1, FGR, FKBP4, FSCN1, FUCA2, GAB2, GABRA1, GCLC, GLT8D1, GPRC5A, GSK3B, GTF2IRD1, GUCA1A, HS3ST1, IBTK, IFT88, INPP4A, ITGA2B, ITIH1, JMJD6, KCNJ5, KCNK2, KDM1A, KDM7A, KMT2E, KRIT1, LAP3, LASP1, LLGL2, MAP4, MARK4, MTHFD2, MTMR7, MYCBP2, MYH13, MYLK, MYOC, NCDN, NDUFAB1, NEDD4L, NFKB1, NOP14, NSF, OR1I1, ORC1, OSBPL7, PAF1, PAFAH1B1, PARP3, PAX6, PDE4A, PDIA5, PDK2, PDK4, PGLYRP1, PIK3CB, PLA2G10, PLXNA2, POLR2J, PON1, POU1F1, PRKAR2B, PRKCQ, PRODH, PUS7, RALA, RBM5, REV3L, RHOA, RNF4, ROCK1, RSF1, SAMD4A, SEMA3F, SF3B2, SGTA, SLC22A16, SLC6A7, SLC7A9, SNRPA, SRI, STAB1, STAT5A, STRADB, STX1A, SUMO1, TAC1, TCF7, TFB1M, TNFRSF9, TNK2, TRIT1, UPF1, USP14, VMP1, VPS41, WNT16, XYLT2, YBX2, YBX3, YTHDC2, ZC3H3, ZRANB1

Column: NIHMS1554664-supplement-Sup_DataSet_6.xlsx-GO_Neuron_ASD-Unnamed_9
Genes (200): ABCB4, ACADVL, ACVR2B, ALOX5, ALX4, ANK1, ARHGAP33, ARHGAP44, ARID4A, ASB4, ATP11B, ATP1A2, AXIN1, B4GALT7, BAD, BAG4, BAIAP3, BRCA1, CACNG3, CACNG4, CALCR, CAMK1G, CAPN3, CASP8, CCNT2, CD40, CD74, CD9, CDC14B, CDC45, CDON, CECR2, CELSR3, CFH, CFTR, CHRNA3, CLCA1, COL7A1, CREBBP, CST4, CTNNA2, CTSC, CTTN, CYP26B1, CYP51A1, DDX11, DERL1, DGKG, DHX15, DHX33, DLX5, DNM2, DTNBP1, DVL2, EDN1, EIF5, ELAC2, ELOA, ELP2, EPN1, ERO1B, FBXW7, FDFT1, FGF22, FGFR1, FKBP4, FKBP6, FMO1, FYN, GAB2, GABARAPL2, GABRA1, GABRA4, GAD1, GATA4, GBF1, GCAT, GLRX2, GNAT1, GNB5, GOPC, GSK3B, GUCA2B, HOXA11, IFT80, IFT88, INPP4A, INPP5A, IPO5, ISL1, ITGA2B, ITGAL, ITIH4, JAK2, JARID2, KCNA5, KCNK16, KCTD17, KDM7A, KIF26A, KMT2E, LASP1, LIG3, LIMCH1, MAEA, MAP4, MAPK9, MARK4, MCM2, MCOLN1, METAP2, MLXIPL, MOCOS, MTMR7, MTMR9, MVP, MYDGF, MYLK2, NDUFAB1, NEDD4L, NFKBIA, NRP1, NSF, NSUN2, OGFOD1, PAF1, PAFAH1B1, PAX6, PDE4A, PDE8A, PDK2, PDK4, PGLYRP1, PHF23, PIAS2, PIK3CB, PKP2, PLEKHO1, POLA2, POLDIP2, PON1, PPP1R12A, PRKCD, PRKCQ, PROM1, PRSS22, PRSS3, PSD, PSMB1, RALA, RASGRF1, RECQL, REV3L, RHOA, RNF14, RNF4, RPS3, SAMD4A, SCIN, SELE, SGK1, SGTA, SH3BP1, SIRT2, SLC11A1, SLC12A2, SLC25A24, SLC46A1, SLC7A9, SLC9A1, SPA17, SPRTN, SPTB, SREBF1, SRF, SRI, ST3GAL1, ST6GALNAC1, SYT7, TAF2, TBX21, TBXA2R, TEAD3, TIMP2, TNKS2, TP53BP1, TSLP, UBE2D3, UPP2, USE1, USP14, USP2, VASH1, VIM, VRK1, WASL, WDR1, XAB2, XRN1, XRN2

Column: NIHMS1554664-supplement-Sup_DataSet_6.xlsx-GO_Neuron_ASD-Unnamed_10
Genes (197): ABCA7, ABCB4, ABCB5, ACADVL, ACP3, ACVR1, ACVR2B, ADAM22, ADCY2, ADD1, ADD2, ALKBH1, AOC1, AP2S1, ARFGEF1, ARHGAP44, ATXN1, ATXN3, AVP, BACH2, BMP7, BPNT2, BRCA1, CACNA1G, CAMK2B, CAPG, CASP8, CD9, CDC45, CDC6, CDON, CHDH, CHRNB4, CLCN3, CNGB1, CNN2, CTDP1, CTNS, CTSC, CYP26B1, DAPK2, DCN, DCUN1D1, DGKD, DLG1, DLX5, DNM2, DRD4, DTNBP1, EIF3B, ELOVL5, ELP6, ERCC1, ERCC2, FARP2, FAS, FBXW7, FDFT1, FGF22, FGF4, FGFR1, FOLH1, FOXP1, GABRA1, GABRA4, GABRR2, GATB, GBF1, GCLM, GNAT1, GORASP1, GPLD1, GPRC5A, GSTZ1, GTPBP1, HOMER2, HSF1, IFT25, INPP4A, ITGA3, ITGA4, ITIH1, JAK1, JARID2, JMJD6, KANSL1, KAT6A, KCNK6, KDM1A, KDM4A, KDM7A, KIF2A, KITLG, KMT2E, LIMCH1, LRCH4, MAP4, MATK, MAVS, METTL1, MTMR2, MUC7, MYCBP2, MYLK, NCBP2, NDUFS1, NEDD4L, NEK4, NFATC4, NFKB1, NISCH, NKX2-2, NOP58, NPAS2, NR1H4, NSF, NSMAF, NTHL1, NUAK1, OGFOD1, OSBPL7, P2RX7, P3H2, PABPN1, PAFAH1B1, PAX6, PDE4C, PDIA5, PDK2, PDK4, PHLPP1, PI4KB, PIAS1, PIGK, PIK3CB, PILRA, PKIB, PLXNA2, PML, POLA2, POLQ, PON1, POP4, PPIE, PRKAR2B, PTPN3, RAB27B, RAB3A, RABGGTA, RAC2, RAE1, RALA, RASA1, RB1CC1, RC3H2, REM1, RFC2, RHOA, ROCK1, RPL5, RPUSD1, RSF1, SARM1, SEMA3A, SERPINB6, SH3BP1, SH3GLB1, SLC30A9, SLC7A5, SLC9A1, SNRNP70, SNRPB, SP140, SPRTN, SSBP1, ST6GALNAC2, STK17B, STRA6, SUMO1, SYNE2, SYT7, TAC1, TAS2R10, TNPO3, TP53BP1, TRPA1, TRPM4, TUBGCP4, UBE2K, UNC13A, UPF1, VCL, VRK1, WDPCP, YBX2, ZFYVE16, ZNF106

Column: NIHMS1554664-supplement-Sup_DataSet_6.xlsx-GO_Neuron_ASD-Unnamed_11
Genes (214): ABCC2, ABCC8, ACADM, ACVR2A, ADIPOR2, AGPS, AKAP8, ALDH6A1, ANK2, ANXA1, ARAP2, ARHGAP44, ARID1B, ATP11A, ATP1A2, AXIN1, BCCIP, BCLAF1, CACNA2D2, CACNG3, CAMK2A, CAPN3, CAPZB, CBARP, CD2, CD38, CD59, CERK, CFLAR, CHRNA10, CHRNA3, CHRNB4, CKS2, CLCN3, CLEC4M, COL7A1, CRAMP1, CREBBP, CRY1, CTDP1, CX3CL1, CYTH3, DAPK2, DAZL, DHDDS, DISP2, DNAJC25, DNAJC6, DNM2, DPF1, DTNBP1, DYRK2, E2F1, EIF2B3, EIF3E, EIF4B, EPN3, ERG, ERRFI1, FARP2, FBXL4, FBXW7, FGF4, FGFR1, FOXP1, GAB2, GABARAPL2, GABRA1, GABRB2, GABRG2, GABRR2, GATA4, GPLD1, GRK4, GRWD1, GSK3B, GSTO2, HNRNPD, HYAL2, HYAL4, IFT74, IFT88, IGF1, IL7R, IMPDH1, ISL1, ITGA3, ITIH3, JARID2, JMJD6, KCNK10, KDM4A, KIF3C, KLHL12, LAG3, LEF1, LFNG, LRRC59, LTF, LYZ, MAPT, MARK4, MAVS, MCOLN3, METTL2B, MGAT4A, MICALL1, MIOX, MOCOS, MPC1, MSX2, MTHFD1, MTMR3, MUC16, MYLK, NCBP2, NDC1, NDE1, NEFM, NME8, NMT1, NRP1, NRP2, NTSR1, OGFOD1, OS9, OTX1, OXT, P3H1, PAX7, PDE10A, PDIA6, PHF7, PIK3CB, PIN1, PKD2L1, PLEKHG6, PLK3, POLD1, POLQ, PPARGC1A, PPFIA1, PRKAR2B, PRKCD, PRKCH, PSEN1, PSMC4, PTHLH, RAB27B, RAC1, RAPGEF3, RBL1, RCAN3, REST, RHOA, RNF126, RNF4, ROCK1, RPS20, RPS3, RSF1, SACK1D, SATB2, SEMA3G, SEZ6, SF3A1, SH3BP1, SHC3, SLC22A16, SLC2A3, SLC6A15, SLC9A1, SNAI2, SNRPF, SOX6, SOX7, SP100, SPI1, SPTB, SRP9, SRPK2, STX1A, SUMO1, SYCP2L, SYNE2, TAB1, TAB2, TAC1, TACR2, TAF6, TARBP1, TAS2R7, TBL2, TBX21, TENT4B, THG1L, TMED2, TMOD2, TRAK2, TSR3, UBE2D3, UBE3C, UFD1, UPF1, UPP2, USP13, USP19, VAMP3, VPS41, VRK1, XRN2, XYLT2, YBX3, ZPBP

Column: NIHMS1554664-supplement-Sup_DataSet_6.xlsx-GO_Neuron_ASD-Unnamed_12
Genes (222): AASS, ABCB1, ABCB4, ACVR2B, ADAT2, ADD1, ADD2, AIFM2, ALOX5, AP3D1, APOB, ARHGAP44, ARSB, ATG5, ATP5F1B, ATXN1, AXIN1, B4GALT7, BAG4, BAIAP2L1, BCL6, BCLAF1, BRCA1, CA2, CACNA1C, CACNB1, CACNG3, CARD9, CATSPERG, CCNE1, CD9, CHRND, CLCN2, CNN2, CRHR1, CSK, CTNNA2, CTTN, CYTH3, DAG1, DAPP1, DCUN1D2, DDHD2, DGKH, DGKI, DHX29, DHX30, DHX33, DLX5, DNAJC10, DNAJC6, DYRK2, EDF1, EIF5, ELAVL1, ELOA, ELOVL1, ERRFI1, FBXW7, FERMT2, FGFR1, FOLR1, FOXC1, FYN, FZD2, GABARAPL2, GABBR2, GABRG2, GAD1, GATA4, GBF1, GLI1, GMIP, GNAT1, GORASP1, GPLD1, GSK3B, GSTO2, GSTZ1, GTPBP1, H3C13, HCN4, HDAC4, HEXB, HGF, HIPK2, HMOX1, HOXA11, HSF1, HSPA5, IFT52, IP6K2, ITGA2B, ITIH3, KAT6A, KCNG1, KCNK15, KDM5A, KIF3C, KLC1, KLHL12, KNL1, KNSTRN, KPNA6, LEF1, LILRA1, MACROH2A1, MAP4, MAPT, MBD3, MCOLN1, MEGF10, METTL1, MMP9, MPC1, MTA3, MTMR3, MTMR9, MTOR, MYLK2, NABP2, NDE1, NEURL1, NFKB1, NOP58, NR1H3, NTSR1, NUP133, OXT, P3H2, P4HA1, P4HA2, PACSIN2, PAFAH1B1, PDE4C, PDE8B, PDIA2, PIAS2, PIK3CB, PIK3CG, PIN1, PKHD1, PKP2, PLEKHA5, PLPP1, PLXNA2, PML, POLD1, POLD3, POLR3E, PON1, PPARGC1A, PPFIA1, PPP1R12A, PRKAR1A, PRKCQ, PSEN1, QSOX2, RABGAP1, RAC1, RAD51, RAPGEF4, RB1CC1, RHOA, RNF216, RNF4, ROBO1, RPS20, RTN4R, SAG, SATB2, SCFD1, SERPINA1, SF3B4, SGIP1, SH3BP1, SHOX2, SKAP2, SLC26A8, SLC30A9, SLC32A1, SLC34A1, SLC4A7, SNRPB, SOX10, SP100, SPOP, SRPK2, SRPRB, ST6GAL1, STRA6, STRADB, SUMO1, SYNGR1, TAS2R9, TBX2, TESK2, TFPI, TJP2, TNK2, TRIM24, TRMT11, TRPV4, TSG101, UBA6, UBE2G1, UBIAD1, UFD1, ULK3, USP33, UTP18, UTP20, VTA1, WAPL, WASF2, WDPCP, WDR73, WIPI1, WNT11, ZNF639, ZPR1, ZRANB1

Column: NIHMS1554664-supplement-Sup_DataSet_6.xlsx-GO_Neuron_ASD-Unnamed_13
Genes (222): ABCA7, ABCB4, ABCC9, ACADVL, ACTN2, ACVR2A, ADGRB1, ALG6, AMT, APBA2, ARCN1, ARID4B, ARSB, ARTN, ATP6V0A1, AVP, BAX, BBS5, BEST3, BET1, BIRC3, BMP4, BRWD1, BUD23, C10orf71, CACNA1A, CACNB2, CARD11, CARF, CD4, CHMP2B, CHPF2, CHRNB2, CHURC1-FNTB, CKS2, CLTA, COASY, CREBBP, CROT, CSDE1, CSK, CSPG5, CTDP1, CTNNA1, CTSC, CTTN, CX3CL1, CYLD, CYP24A1, DAB2IP, DCN, DGAT2, DGKB, DHODH, DHX29, DLX5, DNM1, DNM1L, DNM2, DTX1, EGLN3, EIF2B3, EIF3E, EIF4G1, ELOVL5, EPN1, EPO, ERO1B, ERRFI1, FBXW7, FERMT2, FGF20, FKBP4, FSCN1, FYN, FZD5, GAB1, GABRA6, GABRG2, GBF1, GNAI2, GOLGA2, GPX1, GREM2, GSK3B, GTF2H3, GUCY2D, HADHB, HCN2, HCN4, HDAC4, HOMER2, IFT27, IFT54, IFT56, IFT80, INPP5A, IP6K2, ISL1, ITGA4, ITGB3BP, KARS1, KCNK17, KCNQ1, KDM2B, KDM5A, KIF26A, KIF9, KLHL12, KLHL35, LARS2, LEF1, MAP1A, MAP2K6, MAP4, MAPKAPK5, MAPT, ME1, MEF2A, METTL16, MLXIPL, MNT, MOCS1, MOV10L1, MPP3, MTHFD2, MTMR4, MTOR, MYF6, MYLK, NDST3, NEFM, NEK11, NFATC3, NGEF, NISCH, NR1H3, NRP1, NRP2, NSUN6, NTHL1, NUCKS1, OLFM4, OPRL1, P2RX7, PAX2, PAX6, PDCD6, PDE10A, PDE4D, PDIA3, PDK2, PHF23, PIAS2, PILRB, PIN1, PLOD2, PLXNB1, PNPT1, POLD3, POLE2, PPM1A, PROM1, PSEN1, PTPRU, RAB11A, RAB21, RAB7A, RAC1, RALA, RALBP1, RANBP3, RANGRF, RAP1GAP, RASA4, RBBP6, RIF1, RNF14, RNF34, ROBO1, RPS6KB1, SAG, SASH1, SBNO2, SCD, SCN5A, SDK1, SERPINA1, SH3BP1, SHC3, SIRT2, SLC34A1, SLC38A7, SLC9A1, SNRPD1, SOX7, SOX8, SP100, SPI1, SPR, SPTB, SSB, STRA6, SV2A, SYDE1, TAS2R3, TAS2R8, TCOF1, TNKS, TPI1, TRAPPC6A, TRIM28, TRIOBP, UBE2K, USP28, VMP1, VPS13C, WASL, WDPCP, YBX3, ZBTB16, ZPR1

Column: NIHMS1554664-supplement-Sup_DataSet_6.xlsx-GO_Neuron_ASD-Unnamed_14
Genes (216): ABCC1, ABCC9, ACAT1, ADAM22, ADIPOR2, AKAP3, ANP32E, AP3M2, ARHGEF2, ARIH2, ASPM, ATP1A2, ATXN1, BAG4, BAIAP2L1, BAZ2A, BCL6, BSN, CACNB1, CAMSAP3, CANX, CAPN1, CAPZB, CBL, CD2, CD244, CD4, CD79B, CDH1, CHRNB2, CLCN2, CLDN5, COASY, COL7A1, CSPG5, CTSH, CUL3, CYP2D6, CYP3A43, DAB2IP, DCN, DDX11, DEPDC1, DGKI, DGKQ, DIMT1, DLD, DNM2, DYRK2, EGLN1, EIF4G3, ELOVL1, ENC1, EPN3, ERCC8, FBXO5, FERMT2, FGFR1, FIG4, FOXP1, FSTL4, FYN, FZD10, FZD2, FZD5, GABRB2, GAL, GATA4, GATA5, GBF1, GGPS1, GLUD1, GNAS, GOLGA2, GPD2, GPR63, GSK3B, H3C14, HBZ, HEXB, HIPK2, HSF1, HTR3A, IFT20, IGF1, IMPDH1, INTS13, JOSD1, KCNA5, KCNH2, KDM1A, KIF16B, KIF2A, LAMB2, LAT2, LEF1, LFNG, LIN7B, LSM7, MAP1A, MAVS, MCM2, MFHAS1, MLXIPL, MTOR, MTR, NCOA1, NCS1, NDST4, NEDD4, NFAT5, NFKB1, NFKB2, NKX2-2, NRP1, NUBP2, P2RX7, PARL, PDE1A, PDE6A, PDE8B, PDILT, PDK2, PFKP, PIAS1, PICK1, PIK3CG, PIK3R3, PKP4, PLCL1, PLEKHA2, PLEKHG6, POLI, POU1F1, PPARGC1A, PPIL4, PPP2CB, PRDM6, PRKAR1A, PSEN1, PSMC4, PTBP2, PTGS2, PTPN18, PTTG2, RAB3A, RABL2B, RAN, REEP1, REM2, RFC5, RFX3, RHOA, RNF4, ROCK1, RPP14, RTEL1, RUVBL2, RYR2, SAMD4A, SASH1, SATB2, SCN1A, SCN3B, SCN5A, SDHA, SEC14L2, SEMA3G, SEMA4D, SH3GL2, SHOX2, SIRT1, SKOR1, SLC46A1, SLC7A5, SLC9A1, SMARCD1, SNAI2, SNAP91, SNRPF, SOX7, SP140, SPTBN1, SRI, SRPRA, SSH1, STMN3, STX2, SUMO1, SYT1, SYT13, TAS2R10, TAS2R4, TBP, TGFBR3, TIMP2, TMEM175, TNFRSF1B, TNFSF11, TOP1MT, TRIM32, TSPAN32, TTYH2, TWF2, UBE2B, UFL1, UGGT2, UGP2, USP19, USP2, USP46, VCAN, WDPCP, WIPI1, YBX2, ZMPSTE24
